Paper: PMC3408577 (part 3 of 10)
Gene lists read by software from the paper's tables and supplementary files (Rummagene). Names were converted to human gene symbols, whatever the organism studied; row order is not kept.

Column: NIHMS382267-supplement-3.xlsx-Downregulated-Gene_Symbol_1
Caption: fold change in 5/17 (29%) of the tumors with erlotinib acquired resistance (Figure 1b, **Supplementary Table 2**)
Genes (2176): PIGX ANAPC10 SIGMAR1 SERINC2 SPIN4 AREG RASAL2 DGKE EIF3C NFYB SCN3A APBB2 LONRF3 USP15 EPB41L2 DCDC2 NUB1 SYNM LAMP3 CKAP4 PSMB8 SYT8 LCN2 NFKBIZ PHLDB2 TERF2 LSM10 SDHAF4 YIPF6 GINS2 PELO EIF4A1 APOL6 RIGI TTK CTSD STOML1 KIF18B CCL2 PLP2 TNFAIP3 SCHIP1 NAA50 TDG EEF1AKMT3 BCL7B HK1 ETS1 TRIM10 HMOX2 NNMT CD47 ACVR1B CLIP4 GIN1 TRIM32 IGFL1 SOCS1 ZNF850 ZFAND2A BAG2 PEAR1 IFIH1 SEMA6A RAB11FIP5 P4HB PPP1R14A CDC25B CUL4B STEAP3 JUNB FGA ZEB1 HERC6 IL6 FOXL1 CCNI RAB27A GJB6 MIS18A ADAMTS9 MRPL50 IFI16 ANPEP EML1 NRTN CENPK SLC1A7 STOM HIVEP3 PSMB10 OLFM4 FOXM1 NTMT1 BACE2 ASXL1 NUP155 TRIM69 TEX9 PRMT2IP AGO3 APOBEC1 IKBIP SLC7A11 ITGB2 CSGALNACT2 GLCE ETNK1 CEP85 TMEM68 CSE1L PLEKHF2 BUB1B RIT1 SNX10 MGLL AEN AIM2 PMEPA1 SLC6A12 STIL B3GLCT CRTAP SUGT1 VEGFC FHL2 ALG1 PIAS2 ACMSD SRPRB SLC7A6 PID1 HJURP SH3TC1 SMAD1 SLC5A9 CEBPD RLIM UHRF1 NPM1 C1QBP CDCP1 CEP128 FANCD2 P2RY2 S100A6 ISG15 SKP2 S100A10 PTGS2 CD163L1 MAGEA3 LIMCH1 TMEM182 MCPH1 IL1R1 SLC12A8 ATP5MC3 COG6 PCDH7 SERPINB1 SF3B5 TRIM29 ZBTB21 PSAT1 NUP50 C4orf46 CENPA MB21D2 MAPKAPK3 SYNPO2 SSH2 SLC1A5 ARL14 PAQR5 ACSL4 TIMP3 PCGF5 DTNA C1GALT1 SEC23B CHORDC1 FABP6 RASSF4 TFG SLC25A33 SMCO4 PAX6 SOX7 ZNF750 ARSB DCUN1D4 C8orf58 PPTC7 CEP152 DDX60 DSE IL1R2 TNFAIP6 KCP LRR1 MIEF1 TFEB SPCS3 NAPG RRAD POLR1B MIF MLLT11 TICAM2 PATL1 MAP2K3 ARHGAP27 MYBL2 PUS1 ZNF398 PUS7 IL17RB SHCBP1 SLC35A1 CCT6B NCEH1 SPIRE1 CARMIL1 JAG1 SERPINA1 SREBF1 TNFRSF10B SRP72 SLC17A5 EXOSC6 HILPDA SQLE CX3CL1 IDI1 ASPHD2 CPLX1 PDK3 PUS7L ZC3HAV1 LACC1 RHOV IL13RA2 PTGS1 CYP27B1 S100P FZD7 PTPRD AFAP1L2 MCC MICB THSD7A TLE3 L3MBTL1 PLAUR MMD CHMP2B PNMA2 CDCA5 TMEM201 XAF1 HLA-C CCL20 RNF7 RNASEH2A LDHA AIMP2 ZNF568 PGGHG ITPR1 HMGCS1 ARHGAP11A ARL6 ZNF628 SLC6A8 MUC5B RNF125 FGD1 MCOLN2 RRM2 TRIM14 SUSD4 SLC44A2 C1S TLR3 GPR37 SEMA4B C11orf24 RUNX2 KCNK6 SELENOM PDE12 OSGIN2 NPC1L1 TMCC3 SERPINB2 CSRP2 CNOT9 CCL28 SLC29A2 SHB MCL1 LRRC8C TNFRSF25 ZRANB3 ARL4D RECK LIPG CEP43 TMC8 TFR2 KIF2C ATAD2 CXCL6 GNAI1 TMEM154 RAB27B ALDOA PRSS21 GPR17 UCK2 UBE2K MED30 PDLIM7 LMBR1 P3H4 HINT3 SPDEF BBS7 MAGOHB FAH ZNF571 EEF1AKMT2 CCNA2 ADAM10 MPZL2 RBM33 UBE2L6 PELI2 MTHFD2 CATSPERB ERCC6L S100A2 BNC2 KIAA0232 MTPAP RIPK2 SLC25A45 ADCY3 POPDC3 CCNE1 LRG1 TNXB OAZ1 SDR16C5 CEP112 SCML1 CIB4 CCNYL1 EMP3 QPRT CLIP1 CALHM6 SPICE1 SLC35B4 VAMP3 HMGA2 CPVL NCAPG SESN3 MT1X TMEM165 TFDP1 PTPN22 DTL MICALL1 PCSK9 OSMR SLC52A3 UBASH3B TFF1 HRH1 EFHB CMPK2 ZNHIT2 HMOX1 TRIB2 ATF3 IER5 AKR1B10 NRARP SLC25A37 MANF CCL5 TNFRSF10A RHOD MR1 PRKCH HLA-DPA1 SPRY2 RGS22 PRNP SLC25A25 ZNF114 PPP2R2B NEURL3 ALAS1 LAIR2 SLC6A14 SPAG4 MED18 RRAS2 PRKAG2 TTC39C APOL3 JCAD MAGEA6 ASPM TYMS NF2 PLPP3 FAM53A IL40 IL4R RFT1 EGR1 PSME3 ORM1 FAS CHPF2 ROS1 KLF6 C2CD4A IFT70A COL7A1 RAB8B GFM1 GGH NOX1 MAN1A1 CPE SPRR3 RBCK1 CDKN1A MRPS10 SKIC8 LSM8 SPANXC GID4 SH3BP2 ZNF280B SERPINB5 TBX15 ANKRD13C PFKFB4 CXCL11 KSR1 LETM2 SGPP2 CCR1 MNS1 PHLDA2 ATP2B1 NCKAP5 PLPP1 KIN MRPS15 MTFR2 ITCH SHFL SLC43A2 CORO2A ERF HLA-DPB1 CCNE2 SLC35G2 PGAM1 CXCL2 MAPK8 OSTM1 CERS6 PRSS3 ALDH18A1 HLA-DRA CREB5 KCTD11 GSPT1 PIF1 FGF2 EBP HSPA4L BLOC1S6 ULBP2 TNC DYNC2I1 YOD1 DUSP3 SGK2 LARP6 HPRT1 IQGAP3 FAM20A SLC2A13 WDR4 P4HA1 SNAPC1 INHBA DHRS13 GRPEL1 TREM1 HBEGF GART PRRG4 DONSON HLA-DMA MIDN IFI30 MCAM FOXQ1 SNCAIP HERC5 ITGA6 PML KRT14 IL20RB MYO5A SLC2A4RG IFITM2 MICAL2 IRF8 SAT1 TTC7B ANKUB1 TRIM55 METTL15 SOD2 MAF LPAR1 EBI3 CASP10 NPC1 MAGI2 COL17A1 STARD4 KICS2 TUBB3 L1CAM FERMT2 RHOF PLXND1 BCL3 MANEA DOCK9 CALU MT1F IL1A KCND3 NXPE3 LGALS1 PUSL1 VTI1A MILR1 RAB23 PHF14 ALPG COL13A1 SSR3 KPNA4 ATP10B NRAS NXPH4 CHST3 LRFN3 RGS2 BMP1 HIPK2 EPS8L3 STC1 ENC1 ZFYVE28 MYEOV CARD14 TCAIM EGLN3 AUNIP SPTLC2 ZNF846 ALYREF CLRN3 SELENOI APCS SH3GLB1 MAD2L1 DDX60L RBM12B NDUFAF4 ACOX2 ST6GALNAC4 VCAM1 SLC6A20 TFPI2 EBF4 DRAM2 LARP4 TRERF1 GPR19 LGALSL ANGPTL4 VPS25 MBD1 PRKCA GFOD1 MAMDC2 BRIP1 SOCS3 KBTBD8 MSANTD3 SRM PITX1 MMP3 MCOLN3 G0S2 PRDM1 LTBP2 YIPF5 GLRX2 ARL5B STOML2 ANP32E S100A3 PSMG1 NEBL IGFBP6 MED8 CPEB4 MSMO1 FJX1 PARM1 PFKFB3 TMEM139 FASN GJB3 DUSP5 SACK1A GSDMC MATR3 PROS1 DUSP8 HMMR FOXO1 AKR1B1 BLZF1 BCL2A1 EEF1A2 DYNLL2 CCNB1 NPAS2 GK ICE2 IL15 CLIC4 STRN3 ADRB2 TRIM36 FBXO3 CHD9 FNIP1 FSD1L HIGD1A CACHD1 CCSAP CSRNP1 NANP ZNF141 EXT1 SIRPA DUSP7 PCMT1 PYCR3 ERRFI1 HSPA14 SLCO1B3 EMB KLRC3 SLC9B2 PCYT1A PITPNC1 PAPPA KALRN GALNT2 TSPAN33 APOO PRRX2 KISS1R FOSL2 USP18 FUT3 CEBPG HYAL1 ABLIM2 ZNF83 RAB31 LRP8 VLDLR TTN PLD1 MALT1 HEATR3 FOXD1 TRIM9 ZNF668 NLRP7 A2ML1 RAD51AP1 MAP7D3 TEF IGFBP7 TTC39B TMPRSS3 PPP2R3A CASP8 PHF19 POLR2D DUSP9 LAMB1 P2RX5 PAQR3 BMAL2 GCLM CXCL10 RGS14 PRLR CLCC1 SYNGR1 SCO2 PROM2 GYS1 ABHD11 PCOLCE2 TNFRSF11A GAPDH TPM4 RHOC REEP3 ZMYM6 SNX8 PCLAF PPHLN1 CYP1B1 BICD1 SBNO2 ZNF488 RNF141 TIPRL ANKRD12 NUF2 XDH SLPI LRRIQ3 CD74 TAPBPL KIF11 TFPI TRIM15 BAG5 DERL1 LRRC8E PRAP1 DUSP6 NR1H4 ELL2 PPP1R14D FKBP14 PTPN2 BEND6 CDC14B SLC28A3 C18orf54 RUNX1 AGFG2 GBA3 PI3 IL1RAP COG5 MOB1A ATG5 CDC25C NEK6 PTPRB WDHD1 BIRC3 C21orf91 CARD9 DSEL TUBB2A RPL22L1 SGMS2 CEPT1 SLC5A3 STK4 RBM28 HES1 MMP10 ARRDC3 GBE1 SAMD9 VWA8 MMP28 WDR5 TANC2 LUM MAFB BCL2L13 ZNF557 LBP HES4 HLA-DQA1 DCBLD1 SFT2D2 PLEK2 SGMS1 IFI44L RC3H2 PHTF2 ID3 ALS2 PPA2 JMY PEX11A BUB1 AIP ANKIB1 RIMKLB PLAT SEC14L1 ACVR1C NQO2 DENND2D ST8SIA1 MAP3K8 DAZAP2 FARSB HAUS6 SLC31A2 ZBTB26 PPP4R3B FOSL1 CHEK1 CTHRC1 CDC27 PTP4A1 CHI3L1 AGFG1 KIF15 ZDHHC5 PPP4R4 MKNK2 TNS4 KIF4A UBE2C NDRG1 GOSR2 RB1 TDRKH C1R GJB2 XPO4 SSH1 CLEC2B LOXL1 SOCS2 AFG2A TAF9B RHOBTB3 S100A9 KDM4B CHODL IL36RN CENPN LONP1 FBLN1 RANBP1 PPRC1 OIP5 KLF8 CDH17 CHST11 SRSF6 EOGT RNASET2 IVNS1ABP SNX5 CDKN3 TAP1 ETV5 COL24A1 SLC16A10 DGLUCY PER3 CA12 SCLT1 UBE2J1 MB IFIT1 NEIL3 TAGAP ACOT7 BID GALNT3 SPRY4 BMP2 ZEB2 SSX2IP VPS37A PIK3R1 FRS2 ELOVL6 ANKRD10 BICD2 OASL NFE2 PSMB9 ID2 MROH1 ANLN COA7 FAM89A RPL23 FBXO5 ESYT2 EPB41L5 CFAP97 NDE1 JAZF1 CIMAP1B OPTN GBP1 PRSS1 EVI2B C3orf52 GAS2L3 ASPH MPHOSPH6 CDCA8 MMP7 KDM7A EIF2AK4 BPNT2 TP53RK PTGFRN SPHK1 RNF183 IL11 DGKA EFHC2 KLK8 INF2 MATN2 FRMD3 UBALD2 MED21 NCK1 GCNT3 NXT1 TOP2A SLC67A2 FH CDCA2 KNL1 GLS VEGFA PARD3 DIAPH2 TFCP2L1 TNFSF9 AKR1C1 ITGB4 DBI TEX2 SERPINB13 AFAP1L1 INTS6 UBE2Q1 KIAA0040 SLC35F3 CYP3A5 CFH MAD2L2 KRT5 MCM4 DSG2 SLC43A3 CDT1 PANK2 TMEM248 SLC33A1 CTSL S100A12 HEG1 TAF7L ADRB1 NOP16 YKT6 PRG2 EIF4EBP1 RPS27L MMAA HTR2C BMP4 GAL PGLYRP4 PERP SCAMP1 BAG3 PRKAR1A TCP11 RNF14 SLITRK6 COL15A1 CAB39L IL33 WAPL PAICS GNE MRPL42 SPTBN1 RAC2 OAS3 POLE2 CP SMPDL3A SPOCK1 RGS3 TRIM22 UST PEA15 SOX9 STRIP2 ENO2 DDC MOCS2 GADD45A STK17A NDC80 NCAPH PGK1 CYCS SAXO6 TRIP10 BTBD7 SEC24D CCDC62 PTEN PLD6 MARS2 CDC42SE2 ITGB6 NUCB2 BET1 SLC16A1 NOTCH3 SLC4A5 TPX2 SLC45A3 ARAF POGK SLCO2A1 RASGRP1 KLHL7 ETS2 ACTN1 ALG13 DNAJC6 USP31 LPGAT1 RHOQ KCNQ1 ACAP2 MCM10 ITGA5 RSAD2 F3 ZNF256 SPC24 RAD51 ARL4C OGFRL1 PKIB CAPN7 APOL2 CEBPB ENKUR CYP2C18 CRYL1 MKLN1 POFUT4 MRPL44 CEMIP LNPK HSP90B1 SERPINB6 WDR91 TLL2 KRT16 PDIA3 SLC2A8 FHOD3 MYL9 BAIAP2L2 TCP11L1 ZNF470 PLK3 EIF5A DDIT4 TBC1D4 MAP1B MXD1 EXO1 PECAM1 CTH HBE1 DOCK8 KRT6A SCCPDH MYO15B LYNX1 PTPRR CHAC2 B3GNT2 COQ7 FAM162A SMAD7 SERPINE1 IL36G CENPH GJB5 ACTR3B NUP58 GAL3ST1 NDUFB2 CNTLN OTUD6B MAP2K2 DIPK1A TPM3 ORC6 PDZD8 FOXJ3 EFNB2 CRP WASF3 E2F7 CTRL KRT6B CDA NR2C2 SHOC1 MCTP2 WDR1 EIF2AK3 SPX KCTD15 MELTF KIF18A RPS24 ZNG1A NABP1 TBC1D2B BATF2 TP63 LEPR SPRR2B JAK2 TFRC MFAP3L CAPNS2 URB2 CCDC50 PGBD3 TTC9 LY6D IRS1 SPTLC1 CFAP251 CDC42EP1 RNF24 ANXA1 MAFG AP5S1 QDPR PCNA VAMP4 TROAP PLK1 PRC1 LYN PCDH9 SPRY1 PEX13 CFL2 SOWAHC IFNGR1 KCNN4 PDLIM5 SGO2 TCP11L2 WNT9A TANK CRELD2 VSNL1 CPD MRPS12 TYMP SERPINB3 ENO1 UACA C3 TIMM8A SEL1L TIAM1 HCCS DENND1B SULT1B1 AKT3 MTHFD1L FGFR3 CRYBG2 C3orf38 ACP3 CASP7 ACBD3 ID1 PIGL SSR1 BHLHE40 AMD1 ACER3 NR3C1 NRBF2 TUSC1 NAV3 FBXO32 ADTRP STX6 TOMM40L RBL1 MUTYH SRPRA GAD1 MOSMO CYREN ADGRG6 HACD1 RFC3 INTS7 S100A4 MOB4 SLC9A7 TSR1 FNDC3B MAT2A NOCT H2AX DPP8 SLC30A1 OSTC TRPM8 CPSF2 CHI3L2 EIF4E BRI3BP CKAP2L KCTD9 HK2 SEPHS1 STX5 SPRR1B GPR146 AOX1 ATP6V0A2 GBP2 TRIM37 COBLL1 CDC42EP5 IL7 TMEM97 PDZK1IP1 WRAP73 SACS LY96 IFITM1 RNMT ALG10 CTNNA1 ZHX2 CCNL1 ZKSCAN5 TWF1 AURKA STXBP5 CDV3 GLTPD2 MTFP1 EPSTI1 UBE2M PGGT1B RRP15 NCOA7 RAPGEF5 ABCB10 ANKRD22 POMP B3GALNT1 ABHD13 MREG PGF TPD52L1 PTGER4 KCNC4 PCSK6 PNO1 ASS1 C5 HEBP2 SECTM1 ATXN7L1 MGAT2 DCAF17 SEC61A1 KLHDC10 PTTG1 FGG SYNCRIP PTGES COXFA4L3 RPL39L MTFR1 PSPC1 BAD GSTO2 ANKRD9 DSCC1 RHBDF2 HLA-E LY6E CENPW VANGL2 KCTD12 CYP2C9 NCAPG2 LTBP1 TMX1 NBEA GPR68 RGS12 CNPY3 FAM199X IL15RA CD59 HERC4 ATP1B1 SLF2 STC2 OGFOD1 PRPF18 P4HA2 PARP12 TCFL5 APOBEC3G PTBP3 NUSAP1 RHEB ARMC8 ATP7B DNAJC3 PRELID3B FBP1 EAF2 FUT4 RRAGD EPPK1 CCNJL TMCC1 TUBB4B CLIC2 NRP2 ADO NLRC5 CSGALNACT1 UBE2V2 PRADC1 UCHL5 RELL1 HLF PSMD12 LMNB1 ARHGAP45 TGFBR1 PPP1R13L IL1RN SNAI2 IER5L RFC2 JAK3 CYS1 MND1 TPK1 RNF145 TMEM214 CTPS1 SLC41A2 CYP51A1 DST ARF4 HOXA13 SSBP1 PRPS1 CISH EIF5A2 KCNK3 MASTL RLN2 ARFGEF2 RNASE7 FEM1B FDFT1 BCAT1 KANSL1 DIAPH3 NEMP1 ISG20 DEPDC1B SAMD9L CYP26B1 PCGF3 LRRC70 AHNAK GPSM2 ZNF639 IFITM3 SLC20A1 FXYD3 DSC3 LGALS4 HSPA12A UBE3C GLDC TRPS1 PAPSS2 YIF1A SPATA33 MFSD2A KCNQ3 RIMS3 POLR3G SERPINB8 PGM1 SOX15 POMZP3 SEC14L4 NALF2 SAA4 CCNB2 CLMB TNNI2 GSDME TCN1 ABCE1 NSDHL LACTB LOXL2 HS3ST1 KCNQ4 ERCC8 MX1 ING2 ZNF107 NAA15 AKR1C2 SACK1D CUL4A KIF20A KCNJ15 ZMYM2 DLGAP5 LAMC2 CYLD SLC46A3 NDC1 ADARB1 ABHD5 TARS3 IFI27 DEPP1 CBX5 SERPINA3 MT1G FANCI TMEM168 DNTTIP1 TAF5L ZFX BRCA2 GTSE1 TMA16 PANX1 TLCD3A FGFBP1 DEFB1 GABPB1 CENPI DENND1A ALDH3B2 MKI67 ADORA2B BCAP29 SRR PPP1R18 KRT17 PPP2R5B ELAVL1 GLRX CENPO SPC25 TMEM37 SLC30A5 LRRFIP1 CD14 MT1H EREG CDC23 MMP13 FBXO6 CNNM2 ANKRD6 CDC50A COA1 ARHGAP29 ARHGDIA CSTA BCL2L15 STMN3 DENND2C KLHL42 IFI6 TRIB1 LDLR GCHFR S100A7 PER1 C1orf21 PGM3 PDLIM4 CD44 NMT2 PTRH2 SHISAL1 LPAR5 TMEM40 VPS18 MRPS18A LRRC19 PLK2 NOP2 PSTK HOXA1 FKBP4 LAT2 PTAFR TRPM2 CENPF STIP1 RND3 TGM2 BLNK RLIG1 TMED10 TAP2 FBXO17 CELF1 DSG3 GPR180 TIGAR FAM114A1 TRIP13 IRF6 DNAJA1 ALKBH7 NKX3-1 ADSS1 WFDC2 B9D1 DUSP4 PYGL PBK USP38 PLOD2 EPHB1 LIPC FABP5 CRYBG3 CDK6 IL27RA TNFSF10 SIPA1L2 CNTNAP1 DNER UGCG GPD1 ZWINT SPECC1 ESPL1 GPX2 DNAJC5 FUOM DPH6 GLT8D2 RAB38 IL1B JMJD6 TRIB3 FIRRM ANG SPAG9 DDB2 KRT19 DNM1 SDCBP2 PPFIBP1 KNSTRN CLCA2 SRSF12 DCAF1 FOS BORA IQCE ZNF22 GSTM3 PLK4 STAT3 MSH6 CARHSP1 EIF2AK2 ZNF395 CYP24A1 ADAMTS1 COL6A2 CAVIN1 SUV39H2 MACROD2 BBOX1 TMEM38B SEC61B ALOX5 COL4A1 KANK1 IRAG2 ME1 UQCRC2 SQOR ZBTB24 RORC BGN GOLT1B CARD16 ECE2 ERAP1 ACSL1 PPFIA4 IRF7 LIMK2 KPNA2 IMPACT C1QTNF6 PLAU PLOD1 DEGS1 FAM241A EHF RTN4IP1 IL19 GINS1 DBF4 PRXL2B SFXN1 LIG4 GFPT2 RFX7 ANXA13 RUNDC3A P2RY6 RALA ZNF382 ECT2 EHD1 MMP1 CEP76 PRMT3 CALB1 ERO1A MN1 SKA1 MT2A TLNRD1 EPHA1 DCTD KIF20B SLC26A2 IGFBP3 PSMD9 KLF3 FYB1 LAPTM5 PMM2 HSPB8 ALDOC KIF23 UBE2T DNM3 PDIA5 RTCA GAS7 ZNF331 UNK NAMPT FST MIMS1 STARD5 LINS1 DENND4A FAT2 ATP11B MTMR1 KCTD6 AP4B1 SGK1 SNX21 FAT4 ABCA7 CSTB KMT5B MAP3K9 CDK5R1 CXCL8 GDF15 LAMA3 GON7 NLRP1 ZNF200 TIMP4 MAN2A1 SPRTN F2RL1 BCCIP XRN1 LAMTOR5 AURKB TPST2 PNKD SLC2A3 USP46 C7orf25 ABCA12 PROSER2 CENPQ GRB10 SDF2L1 PADI3 COL5A1 STK17B PIMREG B3GNT3 PSRC1 SOAT1 S100A7A MAP3K20 CIP2A SLC37A2 CEP57L1 CLIC3 PPP1R3C IRAK2 ATXN1 STAT1 MUC5AC COTL1 HSD17B2 COG3 PDSS1 TMEM243 C2orf69 SLC39A14 PPP2R1B TC2N KRT13 POLR3D ZNF718 HMGCR DNM1L DNAJC25 DAB2 PDK1 ZSCAN4 EPHA2 IL7R CXCL3 DUT SCD GPR15LG CD58 FBXL13 PIK3R3 GFPT1 RTP4 RPRD1A FOXC1 BAMBI STAMBPL1 TASOR2 HIF1A LIF ABTB3 UGGT2 SLC35D1 MT1HL1 KDELR3 PSMB4 DENND2B ST3GAL1 GBP6 PMAIP1 DEF8 DESI1 THUMPD3 CGGBP1 SLC39A8 ADGRL2 PGM2 VWA5A HSPA8 CSNK1D FRMD6 MAFF S100A8 ZNF829 CXCL5 DAPK3 ITGA3 THBS1 TRIM11 TUBA4A FXYD2 RDH13 TBC1D32 SP110 SLC25A32 COL4A6 EFS PLCXD2 NPNT F12 ST6GALNAC5 EVA1C KMO SEC22C DHCR7 PARPBP CDCA7 C9orf57 RAB10 PMP22 CENPU TSC22D2 IL17C CASP4 NUS1 DR1 SEC24A TIPIN ORC5 CCDC169 ARLN THBS2 FAM169A DHFR SERPING1 MX2 TNFAIP8 FKBP15 GMNN TMEM45A TNIP3 HAS3 MAB21L3 ZCCHC2 FARSA MLKL PRXL2C FAM20C SAV1 GSTO1 ZNF678 LYAR SNX25 CCDC88A ATP6V1B2 TMTC3 MSN DDIAS LRRC1 PHLDA1 CACNB2 PLIN2 PPFIA1 DISP2 CORO1C PFKP GINS3 CTTN PIGA AGO2 GAB1 LOX HSPA13 IFIT3 GPNMB SHMT2 CRABP2 PRDX4 CALR ASCC3 NCAPD3 IDH3A SAP30 ADA CAV1 GLYATL1 PPIF BASP1 NRG1 KIF14 CDC20 CDC45 FGB NRXN2 GLIPR1 F8 ZBP1 NSD2 ZFPL1 AP1S3 UBQLN1 CASP1 DPP4 RGS20 MKKS ENAH PPP3R1 P3H2 EGLN1 TM4SF1 MYBL1 IDO1 GTF2H2 FEN1 ZNF597 CNN3 PEMT TFAP2A FTH1 TBC1D24 LARP1B JPH1 ACKR3 POLR3K DNAJC17 MOB3A STS RPL31 MCUB MTG2 KBTBD3 SPTSSA TENM2 SLC16A3 XBP1 PARVB UBE2F SLC31A1 CLDN1 SPAG5 DNAJB9 SERPINB7 BLVRA HELZ2 SNCG ATP2C1 PAEP CDC25A SLC2A1 CDCA4 MELK NEK2 CCNY GATA2 TMEM33 ADM KLHL29 FN1 TK1 MSX2 DSC2 NMU SLC35B3 B3GNT5 GPR157 IFIT5 CDCA3 KDELR2 CDC6 RDH10 EPAS1 RRAS ZNF101 METTL8 TMEM65 PPP1R1B RAP2B FSTL3 SFR1 PLAC1 TMEM158 ANKRD37 PTK6 SCAPER CAVIN3 C12orf60 NFIL3 FADS3 TYW3 OTUB2 IFNGR2 RUFY2 ATP1B3 NBN CEP20 BCAR3 ZC3H12A TUBG1 APOL1 MBD5 TGFA INSIG1 ARHGAP30 BCL2L1 CHSY1 EDN1 PTX3 BNIP3 ACOT4 CTSC PQBP1 TRIM6 KIF2A SCARB1 OAS1 FADS1 KYNU LGALS8 PER2 CLEC7A GDA TRA2B NFYA HSPA1A DYNLL1 POLQ SPRR1A MDM2 PKM KIT DPH3 TINAG LAP3 VNN1 MUC1 NFE2L2 UGP2 IER3 MZT1 SPIDR SERPINE2 CPXM1 IGDCC4 TXNDC9 MPHOSPH9 SERPINB4 ENTPD7 TNFRSF10D STEAP1 CEP55 CA2 BANK1 UTP15 C12orf57 NKIRAS1 BIRC5 DORIP1 TIMM17A CAMK2N1 FAM216A RAP1GDS1 ZNF77 YRDC PLA1A FSCN1 TM4SF5 CDC42EP2 IFI35 EPDR1 DEPDC1 SLC22A15 CENPE NEURL1B OPLAH ELMOD2 ABLIM3 SPP1 NEDD9 CSTF2 DENR RAPH1 PGP PPP1R1C ZWILCH AVL9 C6orf62 SHMT1 SDE2 RIOX2 CMSS1 CCDC15 NDUFAF2 KLF4 PHF23 DNAH11 PLAA SFN THBD AGA TMEM17 MMP12 TGFBI OAS2 SLC47A2 TUBB6 MST1R TTYH3 NT5E DUSP1 PGAM5 MTRR ACAT2 MED23 TMEM170A ZNF654 CXCL1 ADGRF4 SPRED1 ZNF134 EHD4 SDCCAG8 TTC39A HSPH1 JMJD4 MYC

Column: NIHMS382267-supplement-3.xlsx-Downregulated-Gene_Symbol_2
Caption: fold change in 5/17 (29%) of the tumors with erlotinib acquired resistance (Figure 1b, **Supplementary Table 2**)
Genes (2324): ADRB2 RTN4IP1 DHFR SPRR1A MYO3B RHOC PLOD2 BAD CCL20 SERPINB7 FADS3 DIXDC1 ALG1 SH3GLB1 ALPK3 LRG1 MMP13 MB ADGRV1 DNAH5 UTP14C ANKRD60 DUSP3 JAZF1 AP1S3 HECTD1 EXOSC6 MUC3B BCL2L14 FAM174A CXCL10 REEP6 ICAM1 NECTIN4 TPCN2 MED28 ABCF2 TRIM15 TNPO1 B3GNT3 RAB1A RASSF4 S100A9 SLC44A3 GRTP1 ZNF107 ENTPD2 INHBB FOXN3 GLYATL1 SAMD9L CD59 LURAP1L MCL1 YIPF5 ETS2 IL1B IFT74 RICTOR PECAM1 USP28 OAS1 CNKSR3 NAPA CHST4 ARF1 SRCIN1 PDCD4 LY6E SOCS2 SLC16A14 STX5 CIB4 CTSL SLPI SP110 TMEM65 PRNP LAMTOR5 TRIM5 BCL2L1 RHBDD2 PLPP5 ANK3 SENP6 MRPS14 KRT14 UACA CYFIP2 KRT19 F2R NMI SWAP70 ABCA12 PAPOLA OAS3 NMNAT1 LRRC8E MIMS1 DENND1B TMCC1 SEC62 C5orf24 FOXA1 MR1 DCTD SLC44A5 C21orf91 CAPN8 ANKRD50 CALU RNF19A SEL1L POU6F1 MAD2L1BP ZCCHC2 TCP11L1 SPIN3 LRRC28 APOBEC3G YPEL2 GINM1 PPP1R3D SCCPDH NFKB1 CASP7 PPP2R5B SSH2 NDUFS1 PPFIA3 ANO4 SLC4A11 ETNK1 PNRC1 MAGED1 PLXNB3 TMEM45A AKR1C3 CALR ATP6AP2 C3 PBLD PLEKHA7 CXCL5 ID1 LTBP1 PPP1CB RHOB ANXA1 ABTB3 REPS2 SNN SIDT1 STBD1 SYNE2 TM4SF4 NOTCH2 SEC14L4 PLA2G4A SAE1 GALNT4 TREM1 TAPBP ISG20 DUSP4 VAMP4 SLC16A10 WFDC2 DUSP6 KBTBD11 CDH6 LGALS9 CFI RAB5A ANPEP ZC3H12C SQLE ATL1 RNF141 SYTL4 PPM1B IFIT2 GTPBP2 SGK1 FSD1L CRYBG2 PTAFR ATP5MC3 VAMP5 IGFL1 ST3GAL1 OPA3 CCSAP SLC25A27 SYNGR2 IRAG2 ATP10A TRAPPC4 SPTLC2 DIRAS2 BCL6 C6orf62 MIMS2 FCMR KIFAP3 BCL11A TRIM32 TFF2 RNASEL CCNDBP1 ISG15 TFG P2RX4 BST2 KRT23 TP53 KIAA0040 SET ING2 TMEM144 FAM171B PIGC PSMC3 CSAD SMARCC2 LLGL2 ARF4 FOXC1 IVNS1ABP SLC67A2 EEIG1 UBE2H MMP7 MAP6D1 RHOA ATRN EXOC6 CASZ1 CASP1 QSOX1 LRP4 SYPL1 PDXDC1 UNC93B1 PUM1 MUC5B HNRNPA0 FUT3 IGSF3 CCR1 DNAJC27 NBPF10 RABL3 KIT SH3BGRL2 GJB5 SPANXC DNTTIP1 TNFAIP3 RCAN2 NCK1 PGF CNPY2 SFN DNER PPIF PRMT2IP UQCRC2 SLC35F3 PLPP3 KDM5B KRT6A URI1 RHBDL2 CADM1 PCDHB10 TNFSF10 KCP VAV3 DST BMP2 DPP4 CNPY3 CDC42SE2 USP18 TSPAN31 SLC27A2 DYNC2LI1 SERPINB4 HLA-B KCNK6 SKIC8 ASRGL1 HK2 PPP1R14C HBP1 CLDN23 CFHR2 MGAT3 DCAF5 PRR15 ZNF189 GABBR1 PLAT POPDC3 PXMP4 HS3ST1 SKP1 XDH MPC2 SLC16A3 MBNL2 KLK8 TENM2 SCD5 ZNF117 NR5A2 HERC6 NRARP CSTB PRSS8 FAM169A LAT2 PGM1 PECR TRIM23 PLA2R1 WWP1 PPP1R3C SOD2 VSTM2L TRPC6 TMC5 ATP6AP1 PCDH9 SCOC C9orf57 COL2A1 BMP1 SSBP2 HERC5 ZFYVE28 KLHL28 SLCO3A1 PAFAH2 MARCKS EFHC2 SP100 PML KLC1 DEFB1 CLCA2 IGFBP3 MKNK2 ITGB6 SELENBP1 SCAMP1 APOOL KLHDC7A TMEM37 MATR3 SPAG4 GYG2 LRRC66 API5 YIPF6 GANAB SLC44A1 FAM114A1 WASL KITLG ST14 PCNX1 LPIN2 COL13A1 CYP3A7 ZNHIT2 GORASP2 MUC20 MIGA1 MYO1D FKBP14 DSG2 CFH FAM167A MEGF6 PIK3R3 FOXE1 SAV1 ANKRD6 TNIK STIP1 FNDC3B COBLL1 PRKD3 SPIDR PGGHG SMPDL3A CAB39L GPBP1L1 RTP4 USO1 TMPRSS2 DORIP1 G3BP2 ATP1B1 OSTC BACE2 CACHD1 ITGB4 REL MIA2 CD47 NEURL1B CAPN5 HLA-F ESYT2 DENND2B NLRC5 SNAPC3 ENTPD7 GAREM1 ZBTB10 HPGD KIAA0232 UGT8 TTC39B UNC13B TUT7 DTNA HHAT TBC1D15 TMC4 ADCK2 KDSR SESN3 SAT1 TMEM70 HMGB3 RSRC1 ZXDB TRAFD1 KDELR3 ADPRM SEC61B RHOU ACP3 TMEM45B RASGRP3 ARSD MAD2L1 PEX13 RIN2 MRPL50 PEA15 VPS53 PLIN2 ANXA4 KRT15 PHF11 SIAH2 FOS PICALM PCIF1 GBP3 RNFT1 UBA7 TMBIM1 GDPD3 USP34 PRKCH EMP2 PTPRK RIMKLA C2CD4A KRT16 SLC30A5 NALF2 GATAD1 AFG2B IFIT1 RHOQ PGK1 EMB BNIP3 FNIP2 FGB MSX2 ST13 LACTB2 XXYLT1 CENPU OS9 CHM TFAP2A IRF6 NFIL3 ZMAT3 CNNM2 RASGEF1A TPST1 ENPP5 LAMP2 SEMA3C ANKRD37 MMP12 NME7 DRAM2 GAD1 GFM1 TP63 ATP2C2 TCIM UBQLN2 RHEX FGG AGO4 KMT2C SORL1 PRSS16 PTPRB B3GLCT MORF4L2 RDH13 COL4A5 ITGB8 PPP3R1 LCN2 PCDHGA4 CGN KYAT3 SLC17A5 TAP1 VIPR1 PTBP3 EML1 PSMA5 TMEM170B EML4 OCLN PDLIM3 SMCO4 COPG2 LINS1 C1orf53 SMN1 NSMAF IGFBP7 BANK1 SLC52A3 IQGAP1 GRB7 NDUFS4 FUT2 KLF13 KBTBD2 GABRP ALAD BTN3A1 WAC BMPR2 AKR1A1 ZNF75D GCHFR ATP6V1B2 VKORC1L1 CASP6 XIAP ADAM28 NPC1L1 ALPP PGM3 GAB1 MGAT1 LPGAT1 COL28A1 DCDC2 EPS8L3 SULT1E1 SLC25A5 GRN RNASE7 CLIC3 GPX2 FREM2 CALM1 C4BPB TMEM184A SLC11A2 WHAMM RFC2 RNASET2 STOM FAM76A SINHCAF NRBF2 AIM2 SCGB2A1 FOXO1 HILPDA FREM1 CAMK2D CXCL16 INSR KLK6 ULBP2 ADRB1 MTM1 GBA3 ACTB DRAM1 FABP5 CLIC2 CYB5A NNT SLC25A45 CYP4X1 PLXNB2 GNAI3 IL10RB SLC46A3 SPRR3 MYRF SULT1C2 MDM2 ATP11A EAF2 YWHAZ CPE RLIM ILF2 RAP1GAP VEPH1 TMF1 SLC6A14 PLEKHF2 PIGX TNIP3 LAMP3 ZMYND8 COL4A6 SIK2 ATG5 HHLA2 MAPKAPK2 FBXL20 SLC60A1 MMP28 RALGDS PIAS1 TP53INP2 SH3PXD2A CCDC146 LEFTY1 ZBED1 PHACTR2 RAB15 SPDEF E2F5 RBM7 CLDN1 CFB WSB1 IL33 ANXA13 SRSF3 ATP6V0E1 UGT2B28 C4orf33 PABIR3 EIF2AK2 SPRY4 OLFM4 CTSO PJA1 FMR1 TAGLN2 CAMK2N1 APH1A SMARCA2 ABHD11 NR2F6 MICALL1 GIMAP2 CACNB2 PRDM1 PPP2R2B RRAGC CRK YTHDC1 CYP2C9 GPNMB SPRR1B ADAMTS1 CTSD PLEKHH1 EID1 NCOA3 TIMP3 JKAMP CDK12 MYO15B AK7 NYNRIN VTCN1 CAPS CD99 PPA2 AQP3 PIK3C2B NR1I2 ATOSA DLG1 PDCD6 PLAGL2 DAPK1 TMPRSS3 LRRC42 BBOF1 ENTPD3 LYSMD3 TMEM254 DOK4 ABAT AOPEP SUSD6 S100A7 BBS4 TACSTD2 MYO5A NEBL CAPNS2 LRRC31 ZFP57 ADTRP COL21A1 PCGF5 VPS25 SNCAIP VGLL1 SHFL NAB1 TOB1 EPB41L5 HEBP2 JAG1 TPR IRF7 GOLM1 DAB2IP HDHD3 CARD14 TMCO1 SNX3 SUB1 RBM47 PSMB8 APOO GJB1 ZSWIM7 APOL6 PSMD9 VWA5A MCTS1 SEMA4B IFT70A ERO1A KLF11 MGLL GPR37 RNF24 JUN VCAM1 ZNF618 SLC28A3 CAPN7 TMEM50B DBI IFI27 TFEB CHODL CD24 OAS2 ZNF738 GSTP1 SPECC1 FST GPR137B AIP MACC1 MRE11 CDC42EP1 DNAAF9 FBLN1 QPRT NFKBIZ EXOSC2 BLCAP TPD52L1 ATP9A LEMD1 PAIP1 DUSP5 PDIA6 ACER3 ALDH3B2 PGLYRP4 FAM13A SLC22A15 GK3 AGR3 CLEC2B KDM7A CDC5L TSPYL5 ZWILCH PROSER2 CLDN7 MAP3K8 ABCA1 AKR1B10 TSPAN33 FAT2 BTBD9 PAEP PDK1 PDE8A UBLCP1 FRY PPARA B3GALNT1 CATSPERB UBALD2 DENND2D GNS BBLN ELP5 SOX15 ITCH MUTYH RRAGA PRKAG2 SMAD1 CYP39A1 GPHN GDA SUMO2 PEX1 NIPSNAP3A KLF5 RAB23 MRPL44 PLSCR4 WIPI1 CTH IFI35 BICD2 LHPP YIF1A MED30 PTGS2 CDR2L IL13RA2 KRT20 RAB14 SULT1B1 C1D GNAI1 TFPI2 KIAA0930 NFKBIA MORC4 CCDC32 UQCRFS1 CDC50A SLC25A46 SCAPER SERAC1 HLA-DPA1 IL37 SNX18 NMT2 EPSTI1 TMX1 ARHGDIA SIRPA ZNF510 GFOD1 ACE2 EXT1 KCNK5 INSIG1 GBP2 PRLR CLTRN SEC24A NSDHL PTP4A2 ERBB2 MAP3K13 CD14 ALOX5 GNG12 RAB25 NEU1 CTSB BNIP2 CITED2 TMEM230 COL27A1 DENND2C CYP26B1 TMEM163 NECTIN2 SELENOS SGPP1 B2M KLK11 MRPS10 ELL2 ERBB3 SEMA6A MMP15 RIT1 HOPX ATP7A TSPAN12 STARD5 STON2 CLINT1 TRA2B RNF19B TMEM40 SERINC2 VMA12 SLC44A4 DEPDC7 MAP2K2 TTC9 PPP1R14D P4HB CEBPA CCDC50 PRR15L ADAMTS9 EZR DSG3 CLRN3 NET1 VPS18 ACBD3 PDZK1 DENND4C RAVER2 CPLX1 STARD10 PDGFC RNF144B ERLEC1 HMOX2 FRYL FASTK KCNJ15 RBAK GBP6 RARS2 GUCY1A1 IL4R IFIT5 FHDC1 APOBEC1 CRABP2 CCNI SLITRK6 CCPG1 SLC2A13 ADM SYT17 MALSU1 SMPD1 C5orf22 DNAJC12 LDLR UBE2L6 LAMP1 PLS1 PDE9A CTTNBP2 RRAGD BCL3 BCO1 GPC1 GJB6 WDR1 LUM EFHB RAB43 TM9SF2 MAGOHB THRB CP DYRK2 TRIM10 TNS4 TNFSF9 RPL39L CEACAM7 NFE2L2 PBXIP1 SERPINB3 XRCC4 FBLIM1 ZNF654 GUCY1B1 SMIM7 RAB38 IDO1 LAIR2 CDH1 GOLGA2 SLC2A10 EMC10 ATP6V1A AGGF1 ZNF275 CADPS2 HYAL1 ZNF814 DHRS13 SCIN PERP NSUN7 ECE2 MARVELD2 PPP4R4 STC1 OPTN EFNA5 MRPS12 NPNT KCTD12 TM2D1 FBXO6 CEACAM6 IL6 CX3CL1 FKBP15 EPS8L1 CAB39 MUC4 ZNF703 YPEL5 CEBPD PLEKHA3 KMO PCSK9 RHOXF1 CACNA1D ARLN THTPA ARHGEF28 FEM1B STN1 RORC PDZK1IP1 CYP2C18 ARFGEF3 CPT2 RC3H2 ZDHHC21 MAGI2 ARID5B PROS1 HDX COL17A1 RNASE4 PADI3 CAMSAP3 IFIH1 ITGA6 FIP1L1 STK38 GPRC5C TNFRSF11A CTSC HIKESHI HLA-G PSMB9 VSNL1 MYLIP RNF183 NTN4 PID1 TFCP2L1 ARHGEF10L MOB3B KLHL24 LIPH KRT13 DIS3 FKBP1A SESN1 ENSA DNM1 ATP2A3 IFNGR1 SYBU RNF213 TET2 ACSL4 LRRC8B IMMP1L MAGT1 HRH1 HINT3 CD74 ZNF273 SEMA4D GK COL15A1 KNDC1 PPP2R3A CCL28 CYP1B1 MINDY2 PLSCR1 LMO7 HSD17B3 ABHD13 SUCNR1 C22orf39 GDPD1 HNMT CARD16 CHMP2B PARM1 MAMDC2 ONECUT2 NCOA1 RRBP1 TM9SF1 CDCP1 LMF1 TMEM248 KCND3 NOSTRIN METTL16 GRHL1 NCKAP5 ATP13A4 VEGFA TOX3 BTN3A3 SYK CXCL17 STX17 GLUL BLZF1 NBEAL1 STAT3 CACUL1 BAMBI SORT1 KCNC4 TLL2 DAZAP2 TPD52 SLC39A6 PDCD10 RAPGEF5 GSPT1 FH ALKBH5 MAP2K6 GLRB GSDME PLXND1 ABLIM2 CTSE CSGALNACT1 CPEB4 LMBR1 MACROD2 SLC5A9 FXYD2 MOSPD1 ADAM10 CXADR ZG16B PIPOX SYTL2 CPXM1 RAB3IP OSGIN2 RSPH1 MAFB CXCL11 CHI3L2 SHB GON7 SPRR2B GSDMC DMAC1 F2RL1 SGPP2 YPEL1 HIP1 TMEM259 SNAP23 HES1 RRP15 FFAR2 TMED10 HMGCS1 BEAN1 GPC6 SLC6A20 SORBS2 CRCP PKIB GPALPP1 AGPAT3 PIWIL4 INF2 PIK3R1 JUP HPS5 MAGEC2 GNB1 CNTLN PIGF PELI2 CD58 IFITM1 MYO5C APPL2 RAB22A MUC3A RABGEF1 LY96 GNE EBP WLS IL6ST AKAP9 JUNB RNF125 CEMIP STAT2 CAPN3 RNF14 DNM3 FMO5 CASP10 PPM1K TUSC1 MDK CCL5 C9orf72 HAS3 PLEKHG1 GRAMD1C PRKCI OXR1 ZBTB26 NMNAT2 RWDD2B MSI2 KBTBD6 IFI16 ACMSD SRPRB PLD1 DNAJB13 RAP1GDS1 FAS GSTA4 TBX15 ANKRD36 PLAAT4 EIF4G3 AKR1C2 TMEM167A GJA1 RABAC1 ERG28 SNX7 ENPP4 MAML3 SYNCRIP RASGRP1 RAB8B FAM120A BLNK VNN1 C5 AKR1C1 S100P ALKBH7 RPP30 TCP11L2 ADGRF5 DDR1 SLC71A1 ALDH5A1 FGFR3 ILDR1 STK17A GDE1 WDR4 C1GALT1C1 TIMM17A TOR1B CISH LACC1 USP47 TEX2 WDR45B JAK2 MFSD6 RIGI HABP2 ASAH1 RAB4A CHRNB1 HOXA13 TSC22D3 HLA-C PTEN SACK1A TBC1D32 MAFF SLC44A2 SF3B5 ZBP1 HES4 EIF4E ROS1 LTBP3 SLC31A1 ELF3 NDRG1 HDLBP VSIG1 UBE2M MMGT1 ZBTB6 HID1 C1orf210 ATF3 FDFT1 EGLN1 RIOK3 NRXN2 SAP30 HEG1 KHNYN RASEF MIB2 PARD3 ATP6V0D1 APOL2 S100A7A TGOLN2 ABHD17B ZFP36L2 PRODH DNAH11 RUNDC3A ANKUB1 PDE5A ARL6IP5 KCTD14 TYMP GOSR2 IFI44 BRWD3 SLC2A12 TAF11 LANCL1 RASSF6 TSPAN3 RCAN1 DHRS7 AHNAK2 RPS6KA2 EPB41L4A GPR15LG HSPA8 GDF15 YWHAB GUSB SEC24D SCN3A ZNF503 CXCL1 CHPF2 DHTKD1 SLC30A1 ISG20L2 TSPAN6 NKX3-1 PSMB10 AKIRIN1 SIPA1L2 AMOT ARHGAP30 DEPP1 GRHL3 RAB11FIP4 CEACAM5 ADGRF4 PRAP1 TMEM41B DDX60L TMC8 JMY FRAT1 BLOC1S6 CKAP4 BAAT NTN1 TANK CFLAR XBP1 DAPK3 BTG2 SH3BP2 PDLIM5 TMEM64 MAP4K5 SMARCA1 SLC6A12 ATP7B PJA2 GBP1 ZDHHC4 CTSS MX2 THBS2 RAPGEF1 DYNC2I1 TANC2 LSM4 BLVRA IL13RA1 GTF2IRD2 KIF2A GPR157 MOB3C S100A12 CREBRF TMEM165 KLF4 ABCD3 NCOA7 OSMR NAPG LIMK2 SKIC3 TMEM41A CCDC22 NR4A2 VGLL3 BPGM KCNJ16 IDI1 NAPSA IL19 SNX12 MYH14 PRDM2 GNA14 HSP90AB1 TJP2 ATP10B SLC35B4 SERPING1 VIL1 PPP1R1B DIPK1A CPD PLEKHA8 TMEM9B IER5 NME5 EVA1C CYP4B1 MID2 PRKACB MFSD2A MMP3 FOXP1 PAPPA IL36RN ASGR2 DBT BAX VNN2 SRP72 MN1 IER5L NAMPT PPM1A TNFRSF21 NR1H4 IRF8 SRD5A3 COL5A1 CXCL2 KRTAP4-1 FEN1 MUC5AC COPZ1 SOWAHC MRAP2 DLG3 EXD3 CC2D1A CEP19 SERPINF1 ASPHD2 CRYM XRN2 STAU2 TCAIM ADGRF1 HLA-A TP53INP1 RAB9A PCDH7 TRIM2 GJC1 ARPC5 CTNNA1 CLEC7A ST6GALNAC5 MORF4L1 MTHFD2L POFUT4 SAMD12 TRIB2 CYP4V2 RPAP3 SOX7 YWHAE PFKL APOL1 LITAF HBE1 IFIT3 NUMA1 PRKAR1A SLC27A3 CHMP4B RIC1 CYS1 FAM110C CFAP251 TARS3 ANGPTL4 KLK10 ARHGAP32 SCP2 MED6 BAG1 HLA-DPB1 A2ML1 DUSP1 TFRC KLF6 LY6D PPP1R3B AGR2 SLC43A2 GLTPD2 NCF4 ZSCAN4 SCO1 BTG1 KCNQ3 PPFIA4 IDH1 IL15 NALF1 OSTF1 SAMD9 VDR GALC RAB11FIP1 SPINK1 CDC14B DZIP3 GLCE PCYOX1 RCBTB2 EIF4E3 SPRY1 LPAR1 C9orf152 TRIM45 FAABTP IL1RN RAB3D C4BPA LAP3 ATRX PLAUR SAA4 PLD5 PFKFB3 ALPG CERS6 ASCC3 TSPAN8 LBP TMEM117 CDC42BPA TLE1 TESK2 CA2 RANBP9 C11orf52 SERTAD4 MAGED2 GALNT11 ZNF467 ITGA2 PRIM2 LTAP1 FUT6 LDAF1 MDH2 HES6 MT1X SPINT1 PIK3C2A KCTD1 TNFAIP8 TMEM63A EFS PLK2 PLAA GPR68 ZFYVE21 PAPSS2 TRA2A VLDLR BRCC3 ANG TGFBR1 CELSR2 TRIM73 EEF1AKMT3 CARHSP1 CRYL1 BHLHE40 TRIM29 PBDC1 SHC2 HADH DOCK9 MX1 HIGD1A TRIM14 COL1A1 C1QTNF3 BACH2 BID PTGR1 PDGFA ANKFN1 RMDN2 ATG9B CDK19 MAST4 MALL ID3 EPB41L1 PSPC1 GAL3ST1 LYPD6B SDC1 ZNF398 ENO1 EPPK1 PPARD DUSP9 LIPC PCSK5 CA12 LYNX1 EBI3 SOCS1 BATF2 IL1RAP FUT4 AGFG1 PROM1 BMP8B SLC2A3 PHOSPHO2 RPRD1A NNMT MUC1 NXT2 PI3 HGD MTUS1 SLC2A8 SERPINB2 SUSD2 STX19 DENND4A GRAMD2A ZCCHC7 DIP2B SCARB2 CDC42EP5 LRRC1 CSTA NPDC1 MYDGF TPRG1L GRK3 TUBB2A CCDC186 GGT6 RAB2A PFKFB4 BCL2L11 FASN ANXA10 KCTD11 PADI2 TNFSF15 TMED3 ARL3 CNP GCNT3 RAC1 TTC3 MBD1 LYN LBH FAM20C EPB41L4B FRMD3 RNF144A PPP1R13L C1orf115 FBP1 RIMKLB ALAS1 TP53RK TMEM51 CDKN2B SURF4 SLC39A7 RAB27B EFNA4 HLA-DRA C9orf40 PTGFRN LRRC19 PDZD8 ATP6V1D AKAP13 PELI1 SPHK1 PDE7A TINF2 SLC40A1 MFAP3L ABHD2 ADH5 LNX1 NKAP NPEPPS RAB18 LRP12 C3orf52 DENND2A SNX25 CEACAM1 HSPB1 BMF OSBPL3 CSRP2 C1R SLC6A8 SAP30L ZNF655 FZD5 CHPT1 DCBLD1 LPAR5 RHOBTB3 RSAD2 BCL2L15 PLPP1 TDRD7 RND3 FAM149A H2BC12L BBOX1 MMP10 LGALS2 RND1 STS MTAP MLLT3 OAZ1 PTPN11 NOX1 ASS1 DDIT4 PCNP PRUNE2 PLAAT3 SPINK5 C2orf15 VAMP3 PTPRD SECTM1 CCNY CCNG2 DCP1B RAB31 IFI44L ARRDC1 ARMCX3 BDKRB2 PELO HDAC9 NTMT1 MANEAL NR1D2 CCT2 STAM2 PSAP IL7 TMEM59 PPP6C IFI30 SIK1 KRT17 PLAC1 TCEAL8 CSTF2 KYNU TPK1 DAD1 DAPP1 IFITM2 HMOX1 PANK2 MEX3D TGM2 DENND1A RNF7 EDN1 UGP2 AHCYL2 EBF4 MARK1 CEBPB EPAS1 NEDD9 HLA-DMB MSH6 TMPRSS4 WDR72 SOX6 DEGS2 N4BP2L1 TMOD2 UGCG C1S ZNF138 NBEA CRP FAM20A MCTP2 PTPN13 SOCS3 KCNQ1 IGFBP2 CLDN4 ST3GAL5 SRPRA SFT2D1 SCN9A ERP44 RALGPS1 TM2D2 KDM3A TMEM139 NHERF1 CYP27B1 SLC12A2 DIAPH2 PDIA3 GTSF1 HOXB2 TRIM69 IKZF2 TWF1 BATF NPAS2 DNAJC6 TC2N CCNE2 ACTR2 HLA-DMA HNF1B RAB40B PLBD1 THBS1 PKP2 EFNA1 EHF MPZL1 HLA-E DGKA ASL IREB2 MYCL GCH1 SAYSD1 SLC41A2 NIPSNAP1 TPM4 SESTD1 AGT HIBADH OVOL1 CLIC5 JAK1 SUSD4 COL7A1 PDP1 ENC1 RBMS3 SPOPL TMEM140 SLCO2A1 THEMIS2 NFIB CALB1 SNX4 CLN5 FBXO32 PTPRH IFI6 SS18 ICA1 TTC39A STARD4 TRIM31 FGA LRRC41 SLC25A25 TTF1 TPM1 S100A8 TMED2 SPTLC1 RBFOX2 HSPB8 DUSP10 VPS9D1 MRPS18A KRT6B PIGR ACVR1B B3GNT7 STAT1 MGAT4A PRRG4 SETX ADH6 ST6GALNAC1 CSNK1A1 ZC3H12A SLC1A1 KCTD15 TMEM214 GPR160 TBL1XR1 INPP4B FXYD3 ODF2L FAHD1 CTSH MPP7 KRT12 PTPN22 PTPRF ADCY5 ARL2BP SP3 IFT57 TSPAN1 SLC3A1 NIPAL2 CLDN3 CDKN1A TNFSF13 GABRR1 ATP8B1 PTHLH FN1 CTTN PMVK HECA CXCL14 ARSB DUSP23 P3H2 SEC23B SERPINA3 FUCA1 SLC35G2 KRT5 PAG1 PNMA2 GOLGA1 PXDN RHOV LAPTM4B ANKRD36B EHBP1L1 TFAP2C RNF145 LIMA1 USP53 PARP14 BACH1 LRP10 TAGAP ARRB1 FAM3D TSFM ING3 DNAJC3 ARL4D SERPINB13 H2BC21 HSH2D CDV3 TBC1D2B MATN2 CD163L1 PAXIP1 CPM F11R CASP2 TAPT1 CHD9 PRKD2 ALDOB ZMYM6 UGT2B15 BCL2A1 TNRC6A ANKRD22 ENY2 CAAP1 KALRN RBBP6 SYNGR1 DAB2 BTN3A2 TAF9B NQO2 KLF8 CYP4F3 GNAQ ARRDC3 TLR3 MIF4GD PDIA4 TJP1 LYZ GALNT12 DSP LGSN ZNF782 XAF1 RBM18 MTMR12 C1orf21 TRIM22 CASP4 EIF4A2 STEAP4 CLMN DENND5B TFF1 FLRT3 CEP112 AZGP1 RDH10 TLE2 GLTP B3GNT2 THSD4 PTP4A1 TRANK1 SDCBP2 BEX2 RIPK2 GRIP1 ITM2B PHF23 IL1A ZFPL1 IFITM3 ACVR1 CEMIP2 RGS12 ARPC4 OBSL1 PITPNC1 PGCKA1 MXD1 PCDHB7 TSPAN13 PHACTR3 SOX2 MYO1B TNS1 SHANK2 EGLN3 RHEB ERICH5 ATG10 ASTN2 TBC1D9 MAF MUC13 SQOR FBXW2 IFNAR1 CMPK2 NFE2 PLA1A HELZ2 RCN2 FARP2 RGS3 HSD17B2 BGN DNASE2 TJP3 OSBPL2 TENT5A PCMTD1 DNAJC15 TYW1 ERAP1 RHOBTB1 CRTAP BORCS7 LYPLA1 HDAC5 KBTBD7 ACVR1C FA2H ZNF282 AHNAK AMOTL1 TXN2 HLF PTPN12 MMP1 SH3TC1 DEPTOR CXCL3 OTUD1 TRIM38 TPST2 PSMG4 TCN1 CDYL THNSL2 CIMAP1B PLEKHS1 DNAJB9 VRK3 CD82 NOTCH3 TRAM1 KCNK3 CDK8 CCT6B TRPM4 SPTSSA LGALS4 PEX2 TMEM125 ABHD5 FTH1 ESCO1 ZNF750 IL36G OGT GLDC GTPBP1 TLCD3A RBM6 LIMCH1 C1QTNF6 RGL1 CHIA ALG2 PSMD10 LACTB NDUFA5 CORO2A AICDA MIDN GFPT1 PCSK6 VPS26C PLEKHH2 TNFAIP6 PSMD8 GALM LRFN3 S100A2 MAB21L3 C1orf174 PPIC PRXL2A SPMIP4 PCSK1N AGA MUC16 ACSL1 MPZL2 UGGT2 SDR16C5 DNAJC22 GLOD5 CHSY1 ACKR3 LONRF2 GNAS CCL2 SERPINB1 ARMH3 NLRP7 PPL SLC35A3 HS6ST2 SREBF1 IRF9 TRNAU1AP RNPC3 MTMR1 ABCA7 JUND IYD PIK3AP1 SLC22A23 ACY1 KLF9 HTR2C B4GALT1 GLRX TAPBPL IL40 CXCL8 IRAK2 OGDHL BSPRY TPRG1 LIPA UNC50 CARMIL1 PPBP REEP1 ST6GALNAC4 PIK3IP1 SPP1 PALMD EEIG2 NFIA PLXNA2 EPOR ZNF718 DSC2 FOSL2 ELP1 GSAP OSTM1 SLC37A1 TPP1 DOCK8 HLA-DQA1 CYP3A5 PSEN1 EPHB1 SERPINE2 SYT1 TOR1AIP1 NUB1 STK24 DDB2 CDH17 CTTNBP2NL CASP8 CHI3L1 ANKRD13C PTGES TBC1D8 LYSET TNC N4BP2 ADAM9 IGFBP1 HECW2
